Paper: PMC8938172
Gene lists read by software from the paper's tables and supplementary files (Rummagene). Names were converted to human gene symbols, whatever the organism studied; row order is not kept.

Column: ijn-17-1203.nxml--Formula_Key
Caption: using Kirby–Bauer method. The antimicrobial resistance profile of the tested isolates is shown in **Table 5**  Antibiotic Resistance Profile of the Tested IsolatesS14S15S16S17S18S19S20S21S22S23S24S25
Genes (7): F8 F2 F3 F5 ATP5PF F7 F9

Column: ijn-17-1203.nxml--Isolate_Number_1
Caption: using Kirby–Bauer method. The antimicrobial resistance profile of the tested isolates is shown in **Table 5**  Antibiotic Resistance Profile of the Tested IsolatesS14S15S16S17S18S19S20S21S22S23S24S25
Genes (10): RPS23 RPS18 RPS15 RPS19 RPS21 RPS24 RPS25 RPS16 RPS17 RPS20
